Paper: PMC5313639
Source: Rummagene, which extracts columns of genes from supplementary tables. Genes are given as human symbols even where the study used another organism, and not in the table's order.

Column: CAM4-6-424-s001.docx-0-Gene_Symbol
Caption: Figure S1. NaBu induces gene changes of more than 4‐fold. Figure S2. 4PBA induces gene changes of more than 4‐fold  Click here for additional data file
Genes (268): ABCC3 ADGRA2 ADI1 AGR3 AKR1B10 AKR1B15 ALDH3A1 ALDOC ANKS4B ANXA13 ANXA8 AP1M2 ARHGAP11A ARID5B ARRDC4 ASMTL ATAD2 AURKA AURKB AVEN BARD1 BCL11A BCL2L15 BEX4 BHLHE40 BIRC5 BMP8A BRCA1 BST2 BUB1B CALB1 CCL20 CCN1 CCN2 CCNA2 CCNB1 CCNB2 CCNF CD302 CD44 CDC14B CDC20 CDC25A CDC25C CDC45 CDC6 CDCA3 CDCA5 CDCA7 CDCA8 CDK1 CENPA CENPE CENPF CENPK CENPL CENPN CENPQ CEP152 CGREF1 CHEK1 CIP2A CIT CITED2 CKS1B CLGN CPLX2 CPM CRB1 CRISPLD2 CSF2RA CXCL5 DBF4 DEPDC1 DHFR DHRS2 DIAPH3 DLGAP5 DRC8 DSCC1 DTL DTYMK E2F7 E2F8 EFEMP1 EHF EID3 ENPP2 ERCC6L ESCO2 EXOSC8 FABP4 FAM111B FBXO5 FEN1 FERMT1 FEZ1 FOXM1 FOXO1 G0S2 GDF11 GJA3 GNG7 GRHL1 GTF3C6 GTSE1 H1-0 H1-2 H2AC11 H2AX H2BC21 H2BC5 HDGF HFE HGD HJURP HLA-F HMGA2 HMGB2 HMGB3 HMMR HPSE HSPH1 IFI30 IFI6 IFIT1 IGF2 IGF2BP1 IGFBP1 IGFBP5 IL17RD IL1A IL6ST IRAK1 ISG15 ITCH ITGB3BP KCTD15 KIF11 KIF14 KIF20A KIF22 KIF23 KIF2C KIF4A KLLN KLRC1 KLRC3 KRT23 LAMP3 MAD2L1 MALL MAN1A1 MAPK4 MCM10 MCM4 MCM6 MCM7 MELK MKI67 MLF1 MLPH MND1 MT1X MTFR2 MTHFS MYOT NAP1L5 NATD1 NCAPD3 NCAPG NCAPH NDC80 NDRG4 NEK2 NFE2L3 NFIC NNMT NRIP3 NRP1 NSD2 NSMAF NTRK3 NUF2 ORC6 PAPPA PBK PCDHB10 PCDHB6 PDE10A PDP1 PIF1 PLAT PLCB4 PPIH PRC1 PRKCB PSMB10 PTEN RAB15 RAB39B RAD51AP1 RASA4 RCN1 REEP6 RFC3 RIN2 ROPN1L RUNDC3B S100A16 SAMHD1 SASS6 SDCBP2 SERPINB11 SF1 SFRP1 SHCBP1 SIRT2 SIRT4 SKA1 SKAP2 SKP2 SLC22A3 SLC23A1 SORBS1 SPAG5 SPC24 SPC25 SPDEF SYT1 SYT11 TDP1 TEX19 TFPI2 TIAM1 TLNRD1 TM4SF18 TM4SF20 TM4SF4 TMSB15A TNFRSF9 TNFSF9 TNNI3 TOP2A TRIP13 TRIP6 TSPAN5 TSPAN8 TTK TUBA4A TXNIP TYMS UBE2C UBE2H UHRF1 ULBP2 UNC5D USP44 VCAN VRK1 WASHC4 WASL WSB1 XBP1 ZCCHC12 ZNF367 ZNF618 ZWINT

Column: CAM4-6-424-s001.docx-1-Gene_Symbol
Caption: Figure S1. NaBu induces gene changes of more than 4‐fold. Figure S2. 4PBA induces gene changes of more than 4‐fold  Click here for additional data file
Genes (97): ADGRE2 AGTR1 ANKRD22 ANO1 ARID5B ATP10D ATP8B4 BCL11A BEAN1 BEX2 BEX4 BHLHE41 BRCA1 CALCB CCDC144A CCNA2 CCND2 CDC45 CDC6 CES1 CHL1 CHRNA3 COL6A1 CPM CRABP1 CRMP1 CRYM CXCL8 CYP2U1 CYS1 DCLK1 DKK3 DNAAF3 DNAJC15 DTL DUSP6 EFHD1 ELOVL4 FAM111B FBXL16 FEZ1 FHL1 GCOM1 GDPD1 GINS2 GLIPR1 GLUL GNG7 GSTM3 HBQ1 HLA-B HLA-F HS6ST2 IGDCC4 IGF2 ITGA2 KCNH2 KLHL13 KRT20 KRT23 MAD2L1 MCM4 MLF1 NEFL NID1 PCDH1 PCDHB6 PIK3AP1 PLAT PLEK2 PLIN2 PPP1R1C PXDN RAB39B RAD51AP1 RASA4 RRM2 S100A9 S1PR1 SATB1 SCIN SELENOP SFRP1 SLC3A2 SLC7A2 SLCO4C1 SOX8 STC1 SYT1 TMEM255A TMSB15A TYMS UGT8 ULBP2 ZNF367 ZNF772 ZNF883
